Paper: PMC13547379
Source: Rummagene, which extracts columns of genes from supplementary tables. Genes are given as human symbols even where the study used another organism, and not in the table's order.

Column: 41467_2026_76383_MOESM8_ESM.xlsx-WT_vs_NAT10_--Motif; 41467_2026_76383_MOESM8_ESM.xlsx-WT_vs_E389L-Motif
Genes (6): DOCK11 FBN2 GCG GUCY2C QPCT SFXN1

Column: 41467_2026_76383_MOESM8_ESM.xlsx-WT_vs_G641E-Motif
Genes (7): DOCK11 FBN2 FLVCR2 GCA GCG GUCY2C QPCT

Column: 41467_2026_76383_MOESM8_ESM.xlsx-WT_vs_K290A-Motif
Genes (6): DOCK11 GCA GCG GUCY2C QPCT SFXN1
